Paper: PMC3907060
Gene lists read by software from the paper's tables and supplementary files (Rummagene). Names were converted to human gene symbols, whatever the organism studied; row order is not kept.

Column: 1471-2164-14-758-S4.xlsx-Network_statistics_1_1-Unnamed_4
Caption: focused on 200 genes that were regulated by fasting in all three tissues (Figure **4**)  Additional file 4Metacore analysis focusing on networks overrepresented in the common list reveals the p53 node as the second highest scoring network hub  Click here for file
Genes (9): ATM, CDC25A, CDK2, CDK4, E2F1, PLK1, SIAH1, SP1, TCEAL1
